Source: Rummagene, which extracts columns of genes from supplementary tables. Genes are given as human symbols even where the study used another organism, and not in the table's order.

Genes (20): IRF7, ACADVL, H4C13, SPDYE12, MARK3, NUDT5, NEMP2, VAV3, POMC, DVL2, PAQR5, TYW5, FES, ARPIN, DDX17, CLN3, PSMB7, PABPC4, PPM1E, ZFP57
Column: pgen.1011697.s009.xlsx-Sheet1-gene_name

Genes (15): PPIL3, ACTR1B, DVL2, TMEM272, SUOX, DRD4, YEATS4, PYROXD1, ENTR1, VAV3, NT5C2, LGR4, CCDC180, PSMB7, ARPIN
Column: pgen.1011697.s010.xlsx-Sheet1-gene_name

Paper: PMC12140431
